Paper: PMC8524061
Source: Rummagene, which extracts columns of genes from supplementary tables. Genes are given as human symbols even where the study used another organism, and not in the table's order.

Column: jir-14-5273.nxml--FGF_Subfamily
Caption: interaction with FGFRs. It is a cofactor for voltage-gated sodium channels and other molecules17 (**Table 1**)  FGFs and Its Specific FGF ReceptorsParacrine SubfamilyFGF2FGF4 subfamilyFGF5FGF6FGF7 subfamilyFGF7FGF10FGF22FGF8 subfamilyFGF17FGF18FGF9 subfamilyFGF16FGF20Endocrine SubfamilyFGF21FGF23Non-signal FGFs SubfamilyFGF12FGF13FGF14
Genes (15): FGF10, FGF12, FGF13, FGF14, FGF16, FGF17, FGF18, FGF2, FGF20, FGF21, FGF22, FGF23, FGF5, FGF6, FGF7
